Paper: PMC12333930
Source: Rummagene, which extracts columns of genes from supplementary tables. Genes are given as human symbols even where the study used another organism, and not in the table's order.

Column: GEPI-48-291.nxml-Table_4-Gene_name
Genes (24): ABHD16B, ACP3, AGAP4, CFAP44, CHMP2B, FLACC1, GGCX, L3MBTL3, LRRC46, MGMT, MLPH, MMP7, MSMB, NUCKS1, RAB27B, RAD9A, RGS17, SESN1, TBX1, TMEM184A, TRPV3, TUBA1A, WTAP, ZNG1F
